Paper: PMC9614008
Gene lists read by software from the paper's tables and supplementary files (Rummagene). Names were converted to human gene symbols, whatever the organism studied; row order is not kept.

Column: 41598_2022_21706_MOESM1_ESM.docx-2-Gene
Caption: of organoids did not alter the ER/PR status, as we show in Supplementary Figure **S1**  Supplementary Information 1
Genes (5): PIK3CA, AKT1, KRAS, TP53, VIM
